Paper: PMC12872549
Gene lists read by software from the paper's tables and supplementary files (Rummagene). Names were converted to human gene symbols, whatever the organism studied; row order is not kept.

Column: Table2.docx-0-Panel-1
Genes (7): CD4, CD226, FAS, CD8A, FOXP3, GPA33, IL7R

Column: Table2.docx-0-Panel-2
Genes (8): CD4, CCR7, SELL, CD101, IL7R, CD8A, FOXP3, PECAM1

Column: Table2.docx-0-Panel-3
Genes (7): CD4, ICOS, FOXP3, CD8A, IL7R, CD27, TNFRSF18

Column: Table2.docx-0-Panel-4
Genes (8): ENTPD1, FOXP3, IL7R, NT5E, TIGIT, CD4, DPP4, CD8A

Column: Table2.docx-0-Panel-6
Genes (6): CD40LG, CD8A, IL7R, TNFRSF9, FOXP3, CD4
